Paper: PMC8317124
Source: Rummagene, which extracts columns of genes from supplementary tables. Genes are given as human symbols even where the study used another organism, and not in the table's order.

Column: jitc-2021-002844supp002.xlsx-Supplementary_Table_S3-Unnamed_3
Genes (17): APC, TP53, BRAF, EGFR, JAK1, CTNNB1, SMAD4, AKT1, KRAS, CD274, B2M, PIK3CA, ERBB3, PTEN, HRAS, JAK2, NRAS
